Paper: PMC3135014
Gene lists read by software from the paper's tables and supplementary files (Rummagene). Names were converted to human gene symbols, whatever the organism studied; row order is not kept.

Column: VMI2011-352561.nxml--Source
Caption: ELISA-C produced positive results in 1.8% (6/**3**)  Enzyme-linked immunosorbent assay (ELISA-C), polymerase chain reaction (PCR), and culture results of animals and individual slurry samples from positive pooled samples or ELISA-C-positive animals of herd 1 and herd 2C1C2C3C4C5C6C7C8C9BS1S2S3
Genes (8): C2 C7 C5 C6 C4A C9 C3 PSMD1
